Paper: PMC9692040
Gene lists read by software from the paper's tables and supplementary files (Rummagene). Names were converted to human gene symbols, whatever the organism studied; row order is not kept.

Column: mmc1.xlsx-1_SAFB1_and_SAFB2_IP_Mass_Spec-T_Gene_names
Caption: Multimedia component 1
Genes (186): ALDH1A2 ARG1 ARHGAP28 ARL14EPL ARL6IP4 AZGP1 BCAS2 BTBD7 BTF3 BTF3L4 BYSL C11orf98 CALML5 CASP14 CCDC124 CDC5L CHLSN CKMT1A CRB3 DCD DDX1 DDX21 DDX5 DECR1 DHX15 DHX30 DHX9 DKC1 DMD DNAJC9 DSC1 DSG1 DSP EBNA1BP2 EDF1 EFCAB3 EIF3E EIF3F EIF3J EIF3L EIF3M EPPK1 FAM120A FAU FTSJ3 G3BP1 GAPDH GGCT GOLM1 GTPBP4 H1-10 H1-5 HDLBP HNRNPA2B1 HNRNPA3 HNRNPF HNRNPM HNRNPR HNRNPU HP1BP3 HSPA9 HSPB1 ILF2 ILF3 JUP KIF14 KLHL36 KPNA2 KRR1 KRT18 LARP1 LARP4 LARP7 LSG1 LSM12 LSM14B LUC7L2 LUC7L3 MATR3 MECP2 MTDH MVP NACA NCOA5 NPM1 NUCLEOLIN NUFIP2 NUSAP1 PA2G4 PABPC1 PCMT1 PDAP1 PKP1 PRSS3 RACK1 RALY RBM39 RPL10A RPL11 RPL12 RPL13 RPL14 RPL15 RPL17 RPL18 RPL19 RPL21 RPL22 RPL23 RPL23A RPL24 RPL27 RPL28 RPL29 RPL3 RPL30 RPL32 RPL34 RPL35 RPL35A RPL36 RPL37A RPL38 RPL4 RPL5 RPL7 RPL7A RPL8 RPL9 RPLP1 RPLP2 RPS12 RPS13 RPS14 RPS16 RPS17 RPS19 RPS2 RPS20 RPS21 RPS24 RPS25 RPS27 RPS28 RPS3 RPS6 RPS8 RPS9 RRBP1 RRP1 RSL1D1 S100A7 S100A8 S100A9 SAFB SAFB2 SERBP1 SKP1 SLC25A6 SNRPA SNRPA1 SNRPD2 SNRPD3 SNRPE SPATS2L SRP14 SRP68 SRP72 SRPK1 SRRM1 SRSF6 SRSF7 STAU1 STRN3 TGM3 TOP1 TOP2B TRIM56 VIM YBX1 YBX2 YBX3 YWHAZ ZC3H18 ZC3HAV1 ZFYVE16

Column: mmc1.xlsx-2_CRAPOME_FILTERED_SAFB-T_Gene_names; mmc1.xlsx-3_SAFB1_IP_significance-T_Gene_names; mmc1.xlsx-4_SAFB2_IP_significance-T_T_Gene_names
Caption: Multimedia component 1
Genes (115): ALDH1A2 ARG1 ARHGAP28 ARL6IP4 AZGP1 BCAS2 BTBD7 BTF3 BTF3L4 BYSL CALML5 CASP14 CCDC124 CDC5L CKMT1A CRB3 DDX1 DDX21 DDX5 DECR1 DHX15 DHX30 DHX9 DNAJC9 DSC1 EBNA1BP2 EDF1 EFCAB3 FAM120A FTSJ3 G3BP1 GAPDH GGCT GOLM1 GTPBP4 H1-10 H1-5 HDLBP HNRNPA2B1 HNRNPA3 HNRNPF HNRNPM HNRNPR HNRNPU HP1BP3 HSPA9 HSPB1 ILF2 ILF3 KIF14 KLHL36 KPNA2 KRR1 LARP1 LARP4 LARP7 LSG1 LSM12 LSM14B LUC7L2 LUC7L3 MATR3 MECP2 MTDH MVP NACA NCOA5 NPM1 NUCLEOLIN NUFIP2 NUSAP1 PA2G4 PABPC1 PCMT1 PDAP1 RACK1 RALY RBM39 RPL35A S100A7 S100A8 S100A9 SAFB SAFB2 SERBP1 SKP1 SLC25A6 SNRPA SNRPA1 SNRPD2 SNRPD3 SNRPE SPATS2L SRP14 SRP68 SRP72 SRPK1 SRRM1 SRSF6 SRSF7 STAU1 STRN3 TGM3 TOP1 TOP2B TRIM56 TRPM8 VIM YBX1 YBX2 YBX3 YWHAZ ZC3H18 ZC3HAV1 ZFYVE16

Column: mmc1.xlsx-5_Proteins_altered_under_1_O2-Unnamed_0
Caption: Multimedia component 1
Genes (23): ARHGAP28 BTBD7 BYSL CASP14 CKMT1A EBNA1BP2 EDF1 ERH G3BP1 GSDMA HP1BP3 LARP4 LSM12 MECP2 NCOA5 NUFIP2 SRP72 SRPK1 SRRM1 SRSF1 SYNCRIP YBX2 ZFYVE16

Column: mmc1.xlsx-5_Proteins_altered_under_1_O2-Unnamed_6
Caption: Multimedia component 1
Genes (23): BTF3 CCDC124 DDX21 DECR1 DHX15 FTSJ3 GAPDH HNRNPF ILF2 KRR1 LARP1 LARP7 MATR3 MTDH NUSAP1 PDAP1 PRPF19 SERBP1 SKP1 SND1 SPATS2L SRP68 ZC3HAV1

Column: mmc1.xlsx-5_Proteins_altered_under_1_O2-Unnamed_11
Caption: Multimedia component 1
Genes (7): CAPRIN1 DDX1 H1-2 H1-5 HSPA8 TOP1 TUBA1A
